Paper: PMC11464881
Gene lists read by software from the paper's tables and supplementary files (Rummagene). Names were converted to human gene symbols, whatever the organism studied; row order is not kept.

Column: 41467_2024_Article_53068.nxml--Primers
Genes (19): ACTA1, ACTA2, CDKN1A, CDKN2B, ESRRG, INS, ITGA3, ITGA5, ITGAV, ITGB1, MAFA, MKI67, NKX6-1, PDX1, SIX2, TBP, TOP2A, UCN3, UCP2

Column: 41467_2024_53068_MOESM1_ESM.pdf-3-Antibody
Genes (9): ACTA2, GCG, INS, ITGB1, KRT19, NKX6-1, PDX1, SLC18A1, SST
